Paper: PMC12828058
Gene lists read by software from the paper's tables and supplementary files (Rummagene). Names were converted to human gene symbols, whatever the organism studied; row order is not kept.

Column: JRI-26-109.nxml-Table_1-Gene_name
Genes (14): TLR1 TLR2 TLR8 IRF3 TICAM1 MYD88 TLR3 TLR4 TLR10 TLR9 TLR6 TLR5 TLR7 GAPDH

Column: JRI-26-109.nxml-Table_2-qRT-PCR_results
Genes (13): TLR9 TLR6 TLR4 TLR7 TLR8 TLR3 TICAM1 TLR2 TLR5 TLR10 MYD88 TLR1 IRF3
